Source: Rummagene, which extracts columns of genes from supplementary tables. Genes are given as human symbols even where the study used another organism, and not in the table's order.

Genes (8): MKNK2, PIK3R3, MAPK10, IRS1, TNF, DAB2IP, GSK3B, CREB1
Column: 41598_2025_20408_MOESM4_ESM.xlsx-bta-mir-27b-Unnamed_1

Genes (174): PPM1A, CCNG2, HSPA6, NFATC3, ULK2, RASA2, NF1, WNT9B, CACNA2D2, HGF, BRAF, IL1A, ATF2, CAT, COL4A3, XIAP, ROCK1, ITGA4, RELN, BCL2, DUSP10, TNR, FLNC, SMAD4, MYLK3, VEGFA, PAK2, RAG2, SKP2, FZD6, SOS2, WNT3, RPS6KA6, SOD2, SOS1, SLC38A9, CDC42, CHUK, ITGA2, FGF7, ITGB8, FZD3, WNT5A, FNIP2, CACNB4, CREBBP, COL1A1, THBS2, LRP6, TRAF6, SHC3, GRB2, AKT3, FGFR2, RRAGC, VAV2, FZD4, ROCK2, BNIP3, PRKCA, TNC, CCND2, RHEB, IL1RAP, TGFBR1, IGF1R, NLK, ITGB6, RASGRF2, PDGFD, ITGAV, COL9A1, STRADB, MAP3K2, ATP6V1A, CSF1, CLIP1, PDGFRA, IRS2, PCK1, MAP4K4, PIK3CA, PRKAA1, PPP3CA, RPS6KA3, TGFA, CAB39L, VEGFC, CACNA1D, MAP3K8, RASGRP3, ATG12, PPP1CB, EGF, TEK, TAB1, CDKN2B, EREG, RRAGD, TAB2, CAV2, LAMA4, CACNA1E, RPS6KA5, STK3, FGF1, PIK3CB, WNT2B, SMAD3, PTEN, FLT3, PAK3, IRS4, MAPK10, TAOK3, ARHGAP5, LAMTOR3, FNIP1, CRKL, RPTOR, MAPK9, ERBB4, PAK4, GSK3B, NRAS, MAP3K1, PARVA, FZD1, PCK2, FGF5, WNT7A, MYLK4, RAG1, FAS, FLCN, COL9A2, COL4A4, FZD5, GNG12, EIF4E, CRK, GRM1, DVL3, LAMC1, KRAS, ANGPT1, WNT16, RICTOR, SIRT1, ELK4, IGF1, BIRC3, DIAPH1, FGF2, CACNA1C, DUSP1, PRKCB, FGF10, MIOS, MAP3K7, PRKAA2, PRKACB, TAOK1, FZD2, STK4, CDKN1B, CCND1, DUSP4, MDM2, LAMA5, SMAD2, BCL6, CACNA2D1, PPP3R2
Column: 41598_2025_20408_MOESM4_ESM.xlsx-bta-mir-126-Supplementary_Table_S3_Signalling_pathways_constructed_by_WebGestalt_software_for_each_DE_miRNA_s_target_genes_list; 41598_2025_20408_MOESM4_ESM.xlsx-bta-mir-126-Unnamed_1

Genes (25): PDGFRA, ITGA11, FGF9, ITGB6, FGF1, FGF7, BCL2, NRG1, GHR, MAPK1, THBS1, KRAS, LPAR2, ARHGEF1, ITGB8, ITGA6, COL1A1, SSH3, NRG2, ERBB4, IGF1R, PDPK1, IL6R, EPOR, LIMK1
Column: 41598_2025_20408_MOESM4_ESM.xlsx-bta-mir-143-Supplementary_Table_S3_Signalling_pathways_constructed_by_WebGestalt_software_for_each_DE_miRNA_s_target_genes_list; 41598_2025_20408_MOESM4_ESM.xlsx-bta-mir-143-Unnamed_1

Genes (22): KIF3A, MAP2K1, VAV3, FOS, GSK3B, ITK, CSNK1G2, MAP3K7, CTLA4, RELA, KRAS, CARD11, SUFU, CSNK1A1, PIK3R1, SHH, SOS1, PIK3CA, ARRB2, HHIP, INPP5D, SMURF2
Column: 41598_2025_20408_MOESM4_ESM.xlsx-bta-mir-155-Unnamed_0; 41598_2025_20408_MOESM4_ESM.xlsx-bta-mir-155-Unnamed_1

Genes (11): SOS2, CALM3, MAPK8, RASGRP1, PDGFRA, RGL2, PAK2, RALBP1, IGF1, BRAP, ABL2
Column: 41598_2025_20408_MOESM4_ESM.xlsx-bta-mir-196_a-Supplementary_Table_S3_Signalling_pathways_constructed_by_WebGestalt_software_for_each_DE_miRNA_s_target_genes_list; 41598_2025_20408_MOESM4_ESM.xlsx-bta-mir-196_a-Unnamed_1

Genes (21): P2RY1, PRKCA, CSNK2A1, MAGI3, INSR, PARD6B, LPAR1, SORBS1, VEGFA, CSF1, ANGPT2, MAGI1, PLCB1, YES1, CTNNA1, MAGI2, ACTB, SIPA1L1, PTPRM, MAPK3, PTPRJ
Column: 41598_2025_20408_MOESM4_ESM.xlsx-bta-mir-205-Table_S4_Signalling_pathways_constructed_by_WebGestalt_software_for_each_differentially_expressed_miRNA_s_target_genes_list; 41598_2025_20408_MOESM4_ESM.xlsx-bta-mir-205-Unnamed_1

Paper: PMC12540843
